Source: Rummagene, which extracts columns of genes from supplementary tables. Genes are given as human symbols even where the study used another organism, and not in the table's order.

Genes (59): ABCG5 ABCG8 ADCY1 AGR2 AGR3 ALCAM ANAPC7 ANKMY2 ARPC3 ASNS ATAD2B BARD1 BZW2 CBLB CCDC63 CLMB COX4I1 DYNC2LI1 EMC8 ERICH2 FAM216A FAM228A FKBP1B GAD1 GINS2 GPN3 GSE1 HVCN1 IGFBP1 INTS2 INTU IRF8 ITSN2 LRPPRC METTL5 MFSD2B MYL2 MYO3B OMA1 PFN4 PPM1B PPP1CC PPTC7 PREPL RAD9B SF3B6 SLC3A1 SOSTDC1 TAC1 TBX2 TBX4 TCTN1 TP53I3 TSPAN13 UBR3 UBXN2A VPS29 VWC2L WDCP
Column: pone.0210751.s002.xlsx-AR-Name
Caption: This allowed for detection from 65 (SOK) to 169 (MLP) ENSEMBL genes per breed (**S2 File**)  Genes found within regions within the top 99.9% of the highest di values for individual breeds.(XLSX)  Click here for additional data file

Genes (44): ACTC1 AQR BMP4 CISD3 CNOT6 COL5A3 COPS5 CPS1 CSPP1 CWC25 DOCK9 DRC8 ERBB4 FBXL12 FBXO47 FLT4 GFPT2 GJD2 GPR179 LASP1 MCMDC2 MLLT6 MYBL1 NTM OLFM2 PCGF2 PGRMC2 PIN1 PIP4K2B PLXDC1 PSMB3 SLC15A1 SPMAP1 SRCIN1 SSTR1 STK24 TBX5 TRIM41 UBL5 VCPIP1 ZFP62 ZNF699 ZNF770 ZNF846
Column: pone.0210751.s002.xlsx-HC-Name

Genes (60): ABHD17B AHCY ARID4B ARMC2 ASIP B3GALNT2 C10orf120 C20orf173 C9orf85 CEP250 CEP57L1 CHD6 CHMP4B CISD3 CNBD2 CPNE1 CUZD1 CWC25 EIF2S2 EMILIN3 EPB41L1 ERGIC3 FBXO47 GCNT1 GDA GGPS1 GNG4 GPR179 GRIK2 HSF2 IKZF5 LASP1 LPIN3 MLLT6 NFS1 PCGF2 PHF20 PIP4K2B PLCG1 PLXDC1 PRUNE2 PSD3 PSMB3 PSTK RALY RBM12 RBM34 RBM39 ROMO1 SCAND1 SERINC1 SESN1 SPAG4 SPMAP1 SRCIN1 TBCE TBX5 TOP1 ZFAND5 ZNF341
Column: pone.0210751.s002.xlsx-KN-Name

Genes (79): ACP5 ADGRL1 ANAPC5 ANAPC7 ARGLU1 ARPC3 ASF1B C19orf53 C19orf67 CACNA1A CACNA1D CALR CAMKK2 CCDC63 DAND5 DCP1A DHPS DNAJB1 DNASE2 EFNB2 FAM216A FARSA FBXW9 GCDH GET3 GPN3 HOOK2 HVCN1 IER2 IGSF9B IL27RA ITIH1 ITIH3 ITIH4 JUNB KDM2B MAST1 MORN3 MRI1 MYL2 NACC1 NDUFB7 NEK4 NFIX ORAI1 P2RX4 P2RX7 PPP1CC PPTC7 PRDX2 PRKACA PRKCD RAD23A RAD9B RFT1 RLN3 RNASEH2A RNF34 RTBDN SEMA3D SFMBT1 SPATA19 TAF5L TCTN1 TECR THSD7B TKT TMEM120B TNPO2 TRIR TRMT1 URB2 VPS29 WDR83 WDR83OS YJU2B ZNF333 ZNF791 ZSWIM4
Column: pone.0210751.s002.xlsx-MLP-Name

Genes (47): ABCG8 ARID4B ARL5C ATP1A1 B3GALNT2 CACNB1 CD58 CISD3 CLRN2 COX11 CWC25 DCAF16 FAM184B FBXL20 FBXO47 GGPS1 GNG4 GPR179 HLF IGSF3 KIF2B LAP3 LASP1 LCORL LRPPRC MARCHF4 MED28 MLLT6 NCAPG NTM PCGF2 PIP4K2B PLXDC1 PPM1B PREPL PSMB3 QDPR RBM34 RPL19 RPL37A SMARCAL1 SPMAP1 SRCIN1 STAC2 STXBP4 TBCE TOMM20
Column: pone.0210751.s002.xlsx-SOK-Name

Genes (59): AAR2 ARL15 ARL5C C20orf173 C4orf46 CACNB1 CACYBP CEP250 CISD3 CNBD2 COX11 CPNE1 CWC25 DCAF16 EDEM2 EIF6 EPB41L1 ERGIC3 ETFDH FBXL20 FBXO3 FBXO47 FNIP2 GDF5 GPR179 HLF KIAA1549L LASP1 LCORL MLLT6 MMP24 MRPS14 NCAPG NFS1 NTM PCGF2 PHF20 PIP4K2B PLXDC1 PPID PROCR PSMB3 RABGAP1L RAPGEF2 RBM12 RBM39 ROMO1 RPL19 RXFP1 SACK1C SCAND1 SPAG4 SPMAP1 SPMIP2 SRCIN1 STAC2 STXBP4 TNN UQCC1
Column: pone.0210751.s002.xlsx-SZTUM-Name

Genes (52): ADCY1 ALCAM ANAPC5 ANAPC7 ARPC3 ATP1A1 ATP5F1E CBLB CCDC63 CD58 COX11 EDN3 ERICH2 FAM216A FNIP2 GAD1 GORASP2 GPN3 HLF HVCN1 IGFBP1 IGSF3 INTU KDM2B KIF2B METTL5 MMD MORN3 MYL2 MYO3B NTM OPCML ORAI1 PPP1CC PPTC7 PRELID3B RAD9B RAPGEF2 RERE RHOF RNF34 SETD1B SLC45A1 SPMIP2 STXBP4 TCTN1 TLK1 TMEM120B TUBB1 UBR3 VPS29 ZNF831
Column: pone.0210751.s007.xlsx-Light_vs_Draft-Name
Caption: types we detected in total 220 unique genes–from 77 to 87 for separate comparisons (**S7 File**)  Genes found within regions within the top 99.9% of the highest di values for major horse types.(XLSX)  Click here for additional data file

Genes (56): ADCY1 ALCAM ANAPC7 ARPC3 ASXL1 ATP2A2 C4orf33 CAPZA1 CBLB CCDC63 CCM2L CENPS-CORT COMMD7 CTTNBP2NL DFFA DNMT3B ENO1 ETS1 FAM216A GPN3 HCK HVCN1 IGFBP1 KIF1B KIF3B LRIG2 LZIC MAPRE1 MOV10 MYL2 NMNAT1 NOL4L PDRG1 PEX14 PGD PGRMC2 PLAGL2 POFUT1 PPM1J PPP1CC PPTC7 RAD9B RERE RHOA SCLT1 SLC16A1 SLC45A1 ST7L SYNDIG1 TAFA3 TCTN1 TM9SF4 TTLL9 UBE4B VPS29 WNT2B
Column: pone.0210751.s007.xlsx-Primitive_vs_Light-Name

Genes (58): AAR2 ARID4B ARL5C B3GALNT2 C20orf173 CACNB1 CDK12 CEP250 CISD3 CNBD2 CPNE1 CWC25 DCAF16 DRC8 EPB41L1 ERGIC3 FAM184B FBXL20 FBXO47 FGF10 GGPS1 GNG4 GPR137B GPR179 KPNB1 LASP1 LCORL LYST MARCHF4 MED1 MLLT6 NCAPG NEUROD2 NFS1 NID1 NPEPPS PCGF2 PHF20 PIP4K2B PLXDC1 PSMB3 RBM12 RBM34 RBM39 ROMO1 RPL19 RPL37A SCAND1 SMARCAL1 SPAG4 SPMAP1 SRCIN1 STAC2 TBCE TBKBP1 TBX5 TOMM20 TRIM41
Column: pone.0210751.s007.xlsx-Primitive_vs_Draft-Name

Paper: PMC6353161
